Paper: PMC6549162
Source: Rummagene, which extracts columns of genes from supplementary tables. Genes are given as human symbols even where the study used another organism, and not in the table's order.

Column: 41598_2019_Article_44699.nxml--Nearby
Caption: data from these studies were subjected to various analyses. As a result, a locus (BUD13-ZNF**2**)  A summary of SNPs related to significant variants in the discovery (HEXA) and replication (KARE) studiesMAFBUD13ZNF259APOA5APOA1SIK3
Genes (6): MAF, SIK3, BUD13, ZPR1, APOA1, APOA5
